Paper: PMC12166406
Source: Rummagene, which extracts columns of genes from supplementary tables. Genes are given as human symbols even where the study used another organism, and not in the table's order.

Column: mmc3.pdf-0-NDUFA5
Genes (10): NDUFS1, NDUFV2, NDUFA9, NDUFB7, ECSIT, NDUFB5, NDUFAF4, NDUFS4, NDUFS2, NDUFS6

Column: mmc3.pdf-3-AMPKα
Genes (7): H6PD, HMGCR, KEAP1, NRF1, HMOX1, NQO1, SOD2

Column: mmc3.pdf-4-p62_Anti-
Genes (11): NQO1, GLRX, GLRX2, SOD2, HMOX1, PRDX1, TXNRD1, GSR, KEAP1, NNT, GCLM

Column: mmc3.pdf-5-Unnamed_9
Genes (6): IDH1, MDH2, SAMHD1, MTHFD1L, IDH2, SHMT1

Column: mmc3.pdf-6-Unnamed_9
Genes (9): MTHFD1L, MDH1, SHMT1, PHGDH, IDH1, SAMHD1, SHMT2, IDH2, MDH2

Column: mmc4.pdf-0-Unnamed_15
Genes (7): HK2, TCP1, PRPS2, PRPSAP2, AK2, PRPS1, CAD
